Paper: PMC12838739
Gene lists read by software from the paper's tables and supplementary files (Rummagene). Names were converted to human gene symbols, whatever the organism studied; row order is not kept.

Column: biomedicines-14-00157.nxml-Table_1-Marker
Genes (6): CD274, CDKN2A, KIT, NRAS, PTEN, TP53
